Paper: PMC11585884
Gene lists read by software from the paper's tables and supplementary files (Rummagene). Names were converted to human gene symbols, whatever the organism studied; row order is not kept.

Column: mmc3.xlsx-miRNA_target-Supplementary_Table_3_MicroRNAs_and_target_genes_involving_in_protein_transport
Genes (65): VPS33A, DGKD, ARFGEF2, RAB2B, DERL1, SCAMP2, SFT2D2, TXNIP, CHP1, SNX18, AP1S1, RAB33B, SEC61B, MYO5A, ARF4, SNX19, TNPO2, MYO1D, CORO7, TOM1L2, MYO6, RP2, KPNA1, RAB2A, VPS37B, VAMP3, SLC15A4, BET1L, RAB35, PEX13, EIF5A2, ARL8A, PHAX, SNX21, GABARAPL2, CD63, ARF5, VAMP2, PEX26, SCAMP1, GOSR2, EXOC6, TOM1, SURF4, TMED2, EIF4ENIF1, SLC7A6OS, AP5B1, TIMM17B, EIF5A, STAM, NASP, TMED1, RAB4A, PEX1, SNX13, RAB1B, KIF3A, DENND1A, CTNS, MVB12B, PGAP1, AGAP1, NXT2, RAB22A

Column: mmc6.xlsx-Kinase-substrate-Unnamed_2
Genes (112): CRKL, PHF8, PAG1, NF2, NDRG1, PIK3AP1, FYB1, WAS, PAK1, MAPK1, ARHGAP15, CIC, USP7, BRAF, POLR2A, DCK, PFKFB2, TBC1D4, MAP4, STMN1, IRS2, RBM17, NCOA2, PDE3B, MCM2, SLC9A3, EEF1B2, FLNA, FOXC1, HJURP, HNRNPC, BAD, METTL1, MRE11, TRIM28, STAT3, WEE1, SQSTM1, MAPK3, MDC1, DTD1, PRKCE, CDK5, TTK, DNM1L, EIF4EBP1, RB1, RAD9A, ATXN1, ARHGAP19, RPS6, PSMA3, CDC25C, PDCD4, HSPB1, PTPN1, G3BP1, ARHGEF2, MYC, YBX1, LIG1, TARDBP, HSP90AA1, IRF3, SHC1, ABCF1, CARHSP1, YY1, USP8, HDAC2, VIM, HDAC3, SLBP, MYH9, RALGAPA2, HMGN1, ACACA, IGF2R, MVD, HSP90AB1, MAPT, CAD, PAK2, HACE1, CLIP1, PRKCD, AKT1S1, SKP2, MAP3K3, PPP1CA, RPTOR, EEF1D, SLC9A1, CHD4, PTGES3, BCL2L11, EMSY, NPM1, MYO5A, SRPK1, HSF1, S100A9, EIF2S2, MTOR, PDCD5, XPC, REPS1, NIBAN1, OTUB1, ARHGAP31, SSB, CREB1
